Paper: PMC3516706
Source: Rummagene, which extracts columns of genes from supplementary tables. Genes are given as human symbols even where the study used another organism, and not in the table's order.

Column: mmc3.docx-0-Antibody
Genes (7): CD4, CD40, CD68, CD8A, HSPD1, SELE, VCAM1
